Paper: PMC4838343 (part 3 of 3)
Gene lists read by software from the paper's tables and supplementary files (Rummagene). Names were converted to human gene symbols, whatever the organism studied; row order is not kept.

Column: supp_gkv1380_nar-01667-f-2015-File016.xlsx-Sheet1-Current_study
Caption: SUPPLEMENTARY DATA
Genes (99): ALG10B, ANGEL1, ANKRD33, ANKRD40, ARHGEF1, ARL1, ATF3, ATF6, AVPI1, B4GALT7, BHLHE40, BOD1, BRWD1, CABLES1, CALM1, CCDC43, CENPU, CIPC, CITED2, COPS7B, COX16, CTNNB1, DHX33, DPH1, DPY19L4, DSTYK, DUS1L, E2F6, EIF4A2, FOXJ3, GBA1, GMFB, GPBP1, GSE1, GSTO1, GTF2H4, HNRNPD, HOXA5, HOXA9, HOXD11, INO80C, INTS1, IPO4, KBTBD4, KCTD15, KMT2A, KRAS, LNPEP, MALRD1, MEIS2, MKX, MRPS31, MTF2, NDUFS7, NLE1, NR2F1, PDE4D, PEMT, PEX3, PIGL, PKM, PMAIP1, POFUT3, PRSS23, PSMD3, PSMF1, RBL1, RCOR3, RHOBTB3, RPL37, RPS7, SGK3, SLC33A1, SLC39A1, SLC39A3, SMAD6, SNX12, SSBP1, SSBP2, STARD4, STAT3, STX16, SYDE2, TBL1X, TNC, TSEN15, TSLIG3B, UBB, UBE2F, VPS13D, VPS51, WDPCP, WTAP, ZBTB40, ZCCHC4, ZDHHC5, ZNF408, ZNF490, ZNF76

Column: supp_gkv1380_nar-01667-f-2015-File016.xlsx-Sheet1-Common_promoter_binding
Caption: SUPPLEMENTARY DATA
Genes (45): ANGEL1, ANKRD40, ARHGEF1, ATF3, AVPI1, B4GALT7, CITED2, COPS7B, CTNNB1, DPH1, DPY19L4, DSTYK, DUS1L, EIF4A2, GBA1, GMFB, GSE1, GSTO1, HNRNPD, HOXA5, IPO4, KBTBD4, KRAS, LNPEP, MRPS31, MTF2, NDUFS7, PKM, POFUT3, PRSS23, PSMF1, RBL1, RCOR3, RPS7, SMAD6, SNX12, SSBP1, SSBP2, STARD4, STAT3, STX16, TSEN15, UBE2F, WTAP, ZBTB40
